Paper: PMC10583885
Gene lists read by software from the paper's tables and supplementary files (Rummagene). Names were converted to human gene symbols, whatever the organism studied; row order is not kept.

Column: Vetworld-16-1964.nxml--Gene; Vetworld-16-1964.nxml--Common_gene_name
Caption: ACACAALG5APOA4BRD7DGEDGE genesDIABLODPP4DTUDTU genesFADS2FASNNADHNAFLDRSU1SCDSFXN5STIMATETGTJP1TJP2TJP3TPMVDAC2
Genes (8): ALG5 BRD7 DIABLO RSU1 SFXN5 STIMATE TJP3 VDAC2

Column: Vetworld-16-1964.nxml--Abbreviation
Caption: ACACAALG5APOA4BRD7DGEDGE genesDIABLODPP4DTUDTU genesFADS2FASNNADHNAFLDRSU1SCDSFXN5STIMATETGTJP1TJP2TJP3TPMVDAC2
Genes (17): ACACA ALG5 APOA4 BRD7 DIABLO DPP4 FADS2 FASN RSU1 SCD SFXN5 STIMATE TG TJP1 TJP2 TJP3 VDAC2
